Paper: PMC7498719
Gene lists read by software from the paper's tables and supplementary files (Rummagene). Names were converted to human gene symbols, whatever the organism studied; row order is not kept.

Column: fphys-11-01068.nxml--Target
Caption: function (del Monte et al., 2001, 2004; Kawase et al., 2008) (Figure 4 and **Table 2**)  Therapeutic targeting of Ca2+-channels and pumps in cardiac hypertrophy, HF and cardiac arrhythmiaNCXPMCA4PMCA1RyR2SERCA2aTRPC3TRPC3/C6TRPV4TRPM4TTCCMCU
Genes (7): ATP2B1 ATP2B4 MCU TLX2 TRPC3 TRPM4 TRPV4
